Paper: PMC9289372
Source: Rummagene, which extracts columns of genes from supplementary tables. Genes are given as human symbols even where the study used another organism, and not in the table's order.

Column: ECE3-12-e9090-s001.docx-5-China
Caption: of each pair was fluorescently labeled for automatic detection in capillary electrophoresis (see Table **S1**)  Appendix S1  Click here for additional data file
Genes (13): MT-ATP6, MT-ATP8, MT-CO1, MT-CO2, MT-CO3, MT-CYB, MT-ND1, MT-ND2, MT-ND3, MT-ND4, MT-ND4L, MT-ND5, MT-ND6
